Source: Rummagene, which extracts columns of genes from supplementary tables. Genes are given as human symbols even where the study used another organism, and not in the table's order.

Genes (10): BBS9, C12orf57, C2, C3, C4A, C5, C6, C7, C9, PLAC8
Column: PBI-21-2196-s001.xlsx-Supplementary_Table_2-Supplementary_Table_2_The_mutation_types_induced_by_Dvu_I-C_system_on_PDL1_locus_except_for_large_fragment_deletion
Caption: that of SpCas9 (31.76%) and Eco I‐E (16.85%) (Figure 3a and Figure S7, Table **S1**)  Table S1 Average distance from cleavage site to PAM. Table S2 The mutation types induced by Dvu I‐C system on PDL1 locus (except for large fragment deletion). Table S3 The potential off‐targets were detected on GL2 and PDL1 loci of Dvu I‐C and Cas9 system. Table S4 The numbers of edited clones in each T0 generation transgenic plants. Table S5 Microhomologies detected in T0 generation. Table S6 The sequence of Cas proteins. Table S7 Target sequence in different gene loci. Table S8 Primers used in this study  Click here for additional data file

Paper: PMC10579709
